Paper: PMC5711960
Source: Rummagene, which extracts columns of genes from supplementary tables. Genes are given as human symbols even where the study used another organism, and not in the table's order.

Column: 41467_2017_638_MOESM2_ESM.xls-Fusion_Candidates_occurences_and_homology-Unnamed_1
Caption: Francophone du Myélome - Dana Farber Cancer Institute cohort of 255 patients, MapSplice reported **1**  Supplementary Data 1
Genes (388): RXRA, DYRK1A, LMNA, AKAP8, TLE3, TXNDC11, ZEB1, RACK1, B4GALT1, HGS, DEDD2, VPS37B, RPL13, BEND3, UPF1, RASSF5, KLF13, FOSB, TCIRG1, SFSWAP, ERF, EPN2, NFKB1, TMBIM6, CTCF, SSR4, TCF25, PPP3CA, OS9, AURKAIP1, PIAS4, CSNK1G2, HLA-B, BFAR, PRKCSH, LRATD2, SURF4, ICAM5, MTDH, JUND, FNDC3A, H1-10, PPFIA1, RPS5, TFG, GNPDA2, PDCD4, IGH, JSRP1, BCL2L11, FOXK2, NFKBIA, HDAC5, HMGN2, ACTL6A, STARD10, DHRS9, PER1, MAP3K14, RPS17, ENO1, SRP54, NF1, DISC1, ARID3A, KLF2, MEI1, IGK, PPIB, PIM2, PSAP, PLEC, UBC, EIF3A, LMNB2, TMSB10, LYN, RPS19, EEF2, PIM3, PECAM1, FTO, TPM4, RPLP1, SEC11C, MOB3A, PDSS2, KLF10, RARA, MED16, PELI1, HNRNPU, KIF13B, BCKDHB, ACTG1, PABPC4, RIMS2, PDIA4, FBXW7, GYPB, FZR1, ARHGEF18, RUSF1, KANSL1, ST3GAL1, SCAMP5, UNKL, CDC37, LENG8, POU2AF1, MYO9B, B2M, NPC1, EEF1G, ITM2C, TP53BP2, DUSP4, TBC1D9, IGLL1, GADD45A, JUN, CITED2, LSP1, EIF1, KLF6, ERN1, FAU, GNAS, GAS6, PPP1R15A, ATP2A3, DENND1B, TRA2B, PDE4B, CPSF6, MKNK2, TXNIP, HYOU1, MED9, CCND3, CCND1, GARIN2, TMEM259, DAZAP1, ABCA3, HSP90B1, NES, GIPC2, RPL27A, FTL, BBC3, FER, PRKDC, PRDM1, RHOB, DIPK1A, P2RX1, KAT6A, ACTR8, DDX5, IRF4, IRF2BP2, KDM6B, ELK4, PMAIP1, RPS16, TXNDC15, ARF1, CAMTA1, ELL2, PPP6R1, ALDOA, CREBBP, OTUD1, DENND3, BLOC1S6, TAGLN2, UBE2G1, OAZ1, SLCO4A1, GATAD2B, TRAF3, MRPL20, NFATC1, S100A8, ATF4, SQSTM1, ST6GAL1, LONP1, ATP2B1, CREM, VPS51, KMT5A, SEC61A1, SLC16A3, TPT1, YPEL5, ZNF90, IBA57, GOLM2, CALM1, JAK2, IFITM1, BTG2, AHNAK, RAD23A, ATF5, CHRNE, RPL11, RASAL2, NOP53, ACTB, MYCBP2, PAFAH1B2, MAN1A1, CALR, SF1, SYVN1, ATF3, IGL, HM13, MAPKAPK5, NEDD9, FGFRL1, ADGRE5, ZMIZ2, MCL1, GADD45B, CCDC85C, UBALD2, HLA-G, IGLL5, FOS, ARID5A, CORO1C, MAPKAPK2, MYADM, RND3, SREBF2, TLE5, PLXNB2, CORO7, VIM, SLC38A10, RPL5, FCHO2, P2RY8, RBM38, RRP12, SIAH1, ARID1B, PFN1, TTYH3, SCARB1, GABRB3, SDC1, CCND2, SRRM2, SBNO2, GCDH, LRRC28, DUSP5, RPL36, NME1-NME2, BSG, HBB, CCDC32, THEMIS2, CASC3, NDRG1, HLA-E, RNF213, TNIP1, RPL8, HLA-C, ZFP36, RPL28, TMEM181, SERF2, RRBP1, ANKRD11, MAFK, RHBDD1, NCOR2, ZFP36L2, HACE1, CXCR4, ICAM1, BRD4, NDUFB7, HLA-A, PTBP1, HBA1, PCBD2, REL, CDKN1A, SINHCAF, S100A6, CLOCK, SNX6, SGTA, HLA-F, BTG1, GANAB, EDF1, RPL4, TNFRSF17, PTPRG, PRKAR1A, GET4, TP53I11, FCHSD2, LRRK1, SIDT1, PIK3CA, GOLGA3, SH3BP5, CD48, CCL3, NSD2, PMF1-BGLAP, DPEP1, MEF2D, EGR1, ULK1, TRIM24, HNRNPA2B1, H3-5, ARHGDIA, NLRC5, MPRIP, FGFR3, RALGDS, GABPB1, DDX6, MAEA, RBM39, RIPOR1, RPS3, CTSG, CYBA, DDX46, ZYG11B, RPS11, PTP4A2, ZC3H11A, PCNP, GREB1L, CTNNA3, PABPC3, IER2, CAPZB, P4HB, RPL18, KDM2A, ATIC, SRSF9, PRCP, HSPA5, BTBD7, ZNF706, NUMB, MED13, PARM1, TXNRD1, PCOLCE2, GUK1, MARCHF1, ST3GAL3, RPN2, SOBP, CLIP1, RNF126, HERPUD1, CBFA2T3, WARS1, MTHFD1L, CAPN15, NCOA3, DYNC1H1, DDOST, NOC4L, COQ8A, WDR6, AKT1, SSR2, JUNB, YWHAZ

Column: 41467_2017_638_MOESM2_ESM.xls-Fusion_Candidates_occurences_and_homology-Unnamed_2
Caption: Francophone du Myélome - Dana Farber Cancer Institute cohort of 255 patients, MapSplice reported **1**  Supplementary Data 1
Genes (389): ATP5F1D, CYB561, CCNG2, MKNK2, NR2E1, BBC3, PTOV1, HIPK2, ARID3A, ETS1, MYC, TRAPPC10, TNFRSF17, SYTL5, RNPC3, ADRM1, FSTL5, RPL10A, TMEM248, GOLGA5, RAB25, ASIP, ANKLE2, PPP1R15A, MCL1, EDARADD, BGN, DNAJC12, PMEPA1, LITAF, DUSP1, FAM168A, KLF10, UBALD2, PDCD6, NT5DC2, USP7, RPL8, B4GALT2, NFKB2, NR1I3, BRD3, GLCCI1, BRD1, RBM38, TMEM259, ARID5A, CPA6, ACAD10, MAN1A1, PTBP1, NDC80, PRSS27, SPNS2, SHISA9, TRAM1, CIC, BAG1, HNRNPUL1, EVI5, PLEC, CDKN1A, CHP2, IRS1, KLF6, CCSER1, TENT5C, HNRNPL, PELI1, HNRNPA2B1, KLF13, SEMA4D, RHOB, GABARAPL1, TRIB1, NEFL, EHMT1, SDF4, CTSB, CHPF, CCND3, ZBTB2, ZBTB7A, ATP6V0C, SLC35D4, FAM174C, SPAG6, PAPOLG, MARCHF1, LPAR2, SNX9, FBXW7, TOB1, RPS16, GGNBP2, SBNO2, TYK2, SLC2A4RG, RPL3, WWOX, LRRC28, PTMA, RAPGEF1, CANX, ITM2C, JADE2, HLA-B, BMI1, ST6GALNAC4, DENND5B, MEF2D, GYPC, HSP90B1, BLVRB, ACTB, PDGFA, RNF126, GOLM2, AZIN1, CACNA1C, CRELD2, CTNNA2, GRINA, ATP2B4, RPS6, TNFAIP3, ERN1, DYNLRB1, SYNGR2, ACSF3, EIF1, WNT11, HLA-G, AIF1, RNF150, MYOCD, P4HB, RALGDS, EYA2, TMCO4, CHPF2, DCAF8, CXCL8, MOB2, RABL6, EPS15L1, PPP3CA, PIDD1, JUN, RPL18, RPS23, FLOT1, HLA-E, EEF2, HERPUD1, PEMT, SQSTM1, PDIA4, KLRG2, SOCS2, UBC, RNF166, ARPC5L, CTBP1, EGR1, GADD45A, CCL3, GADD45B, FGFR3, IGLL1, ARF1, RALGAPA1, SHISA6, CIAO2B, VAV3, RHPN1, SPINK6, SSR3, GNG7, KLF2, SF1, SCPEP1, LIN28B, FRZB, NOC4L, SSU72, ACTG1, VAPB, MZB1, CSDE1, FYTTD1, PABPC1, HLA-A, CDYL2, FOXR1, TTC28, GNAS, SCML2, RPLP2, SFPQ, CEP83, ATF3, SDC1, SOBP, CSNK1G2, HBA2, VIM, NSMCE2, TXNDC11, SOX4, UBE2I, TLE5, RBM27, RPS18, LMNA, MACROD2, HLA-C, KDM6A, SF3B4, BTG2, BRD4, ARMC9, CYBA, SLC39A7, IGLL5, HHLA2, ISYNA1, AQP3, ITPK1, GOLGA3, DOT1L, FAM20C, CXCR4, SGTA, ERGIC1, CALR, MARCHF6, H3-3B, HINT2, PPP1R1B, SNN, REXO1, H1-2, PGAP6, SLC52A2, CWF19L1, ABCA3, HSPA5, AFTPH, B2M, HNRNPU, RPLP1, FOSB, MAGI1, IGK, PTP4A3, SERINC2, H1-10, RHBDD2, EIF3E, IREB2, CBX3, SELENOK, NSD2, YPEL5, AASDH, IGH, KLF16, TAGAP, SERP1, ZFAND5, BCL2L11, AGBL4, PRC1, SEC61A1, TSC22D3, CFL1, HDAC2, MRPL21, SKI, GZMB, BMF, ST6GALNAC6, PIM2, HLA-F, RPS14, RPL13A, TGS1, CHCHD3, TNFSF10, JUP, EEF1D, LMO4, SRPRB, PDIA2, ADGRG7, PAPOLA, TMEM170B, MAP3K13, HDLBP, CITED2, JUNB, CEP128, COX7B2, BCAT1, LTA4H, ATF4, NFKBIA, TPT1, EIF2AK3, KDM4B, ARID1B, RAC2, CHLSN, AHNAK, IFT122, AIG1, SCO2, SNAPC2, LTBR, TRERF1, RACK1, RPS11, RHOD, FOS, SBF1, PTP4A1, PCBD2, ADA2, CETP, MAFK, GABARAP, IGL, CCND1, DDX5, FBRSL1, PRKN, ZNF580, LIMD2, METRNL, CCL25, TNIP1, RPL37A, ST3GAL3, JAK2, DAZAP1, XBP1, ARHGAP32, CCND2, ZNF787, AGO2, ELL, NAB1, ACAP3, LENG8, SIM1, CD27, SCAMP4, GYPA, JUND, RRBP1, DUSP5, TMED9, EZR, TCF3, TP53INP1, RPS19, VMP1, PCOLCE2, KLHL24, EXOC3L4, CD74, ZFP36, OAZ1, PRICKLE4, SRRM2, GANAB, PITPNA, IER2, PPIB, PNRC1, RPS13, SLC25A6, SSR4, CATSPERD, MTA1, STAT1, CTDP1, PUM3
